Paper: PMC10686982
Gene lists read by software from the paper's tables and supplementary files (Rummagene). Names were converted to human gene symbols, whatever the organism studied; row order is not kept.

Column: 42003_2023_5526_MOESM4_ESM.xlsx-Supplemental_Data_6-Antibody
Caption: previously published ChIP-seq and ATAC-seq datasets that were specifically performed on melanoma or melanocyte samples**1**  Supplemental Data 1-12
Genes (17): CREB1, ELF1, ELK1, ELK4, ETS1, ETV6, EZH2, GABPA, JUN, JUNB, JUND, MAX, MITF, MYC, SETDB1, SP1, YY1

Column: 42003_2023_5526_MOESM4_ESM.xlsx-Supplemental_Data_7-Unnamed_1
Caption: previously published ChIP-seq and ATAC-seq datasets that were specifically performed on melanoma or melanocyte samples**1**  Supplemental Data 1-12
Genes (1252): A4GALT, ABCB5, ABCC3, ABCC5, ABCC9, ABI3BP, ABRACL, ACACB, ACAN, ACE, ACO2, ACP5, ACSL1, ACSL3, ADAM10, ADAM11, ADAM19, ADAM23, ADAM8, ADAMTS12, ADAMTS17, ADAMTS4, ADAMTS6, ADAMTSL1, ADARB1, ADCY1, ADCY2, ADGRG1, AJUBA, AK9, AKAP19, AKR1C3, ALDH1A1, ALDH1A2, ALDH3B2, ALDH4A1, ALPK2, AMDHD2, AMIGO2, AMPD3, AMZ1, ANGPTL4, ANKRD13A, ANKRD44, ANKRD46, ANKRD6, ANO4, ANPEP, ANTXR2, ANXA10, AOX1, AP1S2, APBB1IP, APOC1, APOD, APOE, APOL3, AQP1, AR, ARHGAP19, ARHGAP22, ARHGAP23, ARHGDIB, ARL4C, ARL4D, ARNT2, ARRB1, ARSG, ARTN, ARVCF, ASAH1, ASB13, ASB4, ASPH, ASPNAT, ASRGL1, ATE1, ATG7, ATM, ATP10A, ATP11A, ATP1A1, ATP2B1, ATP6V0A1, ATP6V0E2, ATP6V1C1, ATP6V1E1, ATP7B, ATP8B1, ATRNL1, AVPI1, AXL, B3GAT1, B3GNT9, B4GALNT3, BAAT, BACE2, BAMBI, BASP1, BCAN, BCAR3, BCAT1, BCL2, BCL2L13, BCL3, BDKRB2, BDNF, BEST1, BHLHE41, BIN3, BIRC3, BIRC7, BLK, BMAL2, BNC1, BRSK2, C10orf90, C11orf96, C12orf75, C1R, C1orf198, C21orf91, C3, C6orf141, CA12, CA14, CA8, CA9, CABIN1, CABLES1, CACNA1C, CACNA1D, CACNA1H, CAMK1D, CAPG, CAPN3, CARD14, CASKIN1, CAV1, CCBE1, CCDC171, CCDC68, CCDC78, CCDC80, CCL18, CCL2, CCL5, CCN1, CCNC, CD151, CD163L1, CD248, CD274, CD320, CD96, CDA, CDC42EP2, CDH1, CDH12, CDH13, CDH19, CDH3, CDH6, CDK15, CDK18, CDK2, CDK5R1, CDKN2A, CEACAM1, CECR2, CELF2, CELSR2, CERS1, CERS4, CES3, CFB, CFH, CFI, CGN, CHCHD10, CHCHD6, CHD7, CHKA, CHL1, CHMP4C, CHRDL1, CHST11, CHST6, CITED1, CITED2, CLCN5, CLCN7, CLDN11, CLDN14, CLEC2B, CLIC2, CLMP, CLN3, CLU, CLUH, CMKLR2, CNN2, CNNM3, CNTN1, CNTN3, COBL, COL12A1, COL13A1, COL1A1, COL1A2, COL25A1, COL3A1, COL4A6, COL5A1, COL5A2, COL6A1, COL6A2, COL6A3, COL8A1, COL9A3, COLEC12, COMTD1, COXFA4L2, CPA3, CPA4, CPE, CPED1, CPN1, CPVL, CREB3L1, CRIM1, CRISPLD2, CRTAC1, CRYAB, CRYL1, CSF1, CSF1R, CSNK2B, CTNNA2, CTNNB1, CTSH, CTTNBP2NL, CUBN, CXADR, CXCL1, CXCL2, CXCL3, CXCL8, CYGB, CYLD, CYP1B1, CYP27A1, CYP27C1, CYTH3, DAAM1, DAPK1, DCBLD1, DCN, DCT, DDAH1, DDI2, DDX3Y, DENND1C, DENND2A, DGCR6, DGCR6L, DGKA, DHTKD1, DHX33, DIP2C, DIPK1B, DKK1, DKK3, DLGAP1, DLL3, DMXL2, DNAH2, DNAJC12, DNMBP, DOCK2, DOCK3, DOCK5, DPEP3, DPF1, DPF3, DPYD, DRAP1, DSE, DSTYK, DTNB, DUSP15, DUSP22, E2F7, ECE1, ECSCR, EDIL3, EDN1, EDNRB, EFEMP1, EFEMP2, EFHD2, EFNB2, EFR3B, EGFR, EGLN3, EGR3, EHBP1L1, EIF1AY, EIF4EBP2, ELFN1, ELK3, ELL2, EMILIN1, EN2, ENG, ENTHD1, ENTREP1, EPAS1, EPHA2, EPHA5, EPHB2, EPM2A, EPS8L2, ERAP2, ERBB3, EREG, ERMP1, ERRFI1, ESM1, ESRRA, EXT1, EXTL1, F2RL1, F2RL2, FAM124A, FAM149A, FAM161A, FAM167A, FAM167B, FAM174B, FAM180A, FAM20A, FAM20C, FAM217B, FAM222A, FAM43B, FAM53B, FAM89A, FARP1, FARP2, FASN, FAXC, FAXDC2, FBLN2, FBN1, FBN2, FBXL16, FBXL7, FBXO7, FCF1, FCRLA, FERMT3, FEZ2, FGD4, FGF1, FGF13, FGF2, FGF5, FIBCD1, FJX1, FLNB, FLNC, FMN1, FMOD, FN3K, FNBP1L, FNIP2, FOSL1, FOXC2, FOXE1, FOXF1, FOXG1, FOXO4, FOXR2, FPR1, FPR3, FRMD3, FRMD4B, FRMPD4, FSTL3, FTSJ3, FUOM, FUT8, FXYD3, FZD2, FZD3, G0S2, GAB2, GABRA2, GABRE, GABRQ, GALNT10, GALNT13, GALNT3, GALNT5, GALNT6, GAPDHS, GAS6, GAS7, GBP1, GBP4, GCNT1, GDF5, GDPD5, GFPT2, GGA2, GGCT, GJA3, GJB1, GK, GLB1L2, GLIPR1, GLIS3, GLUD2, GM2A, GNAI2, GNAL, GNG7, GNPTAB, GNPTG, GOLGA7B, GPM6A, GPM6B, GPNMB, GPR137B, GPR143, GPR153, GPR176, GPR19, GPR39, GPR68, GPRC5B, GRAMD1B, GRAMD4, GREB1, GREM1, GRK3, GSTM1, GSTM4, GSTO1, GYG2, GYPC, HAGHL, HAS3, HBEGF, HDGF, HECW2, HEG1, HERC6, HES6, HEY1, HEY2, HHIPL2, HIC1, HMCN1, HMG20B, HMGA1, HMGCR, HPGD, HPS1, HPS4, HRH1, HRK, HS1BP3, HS3ST3A1, HSD17B14, HSF4, HSPA12A, HSPA5, HSPB6, HSPB7, HSPB8, HTR1F, HTR7, HYI, ID1, IDI1, IDO1, IFI27, IFI44, IFI44L, IFI6, IFIT1, IFITM1, IGF1, IGFBP3, IGFBP6, IGFN1, IGSF11, IGSF3, IGSF8, IKZF2, IL11, IL12RB2, IL16, IL17D, IL18R1, IL1A, IL1B, IL20RB, IL32, IL33R, IL4I1, IL6, IL6R, IL6ST, IL7R, ING2, INHBA, INHBE, INPP4B, INPP5F, IRAK2, IRF1, IRF4, IRS1, IRS2, IRX6, ISG15, ISG20, ISM1, ITGA11, ITGA2, ITGA5, ITGA7, ITGA9, ITGAX, ITGB1, ITGB4, ITGBL1, ITIH5, ITPK1, ITPKB, IVNS1ABP, JPH2, JUN, KANK2, KAZN, KBTBD11, KCNAB2, KCNMA1, KCNS1, KCNT2, KCP, KCTD1, KDM5D, KDR, KIAA0930, KIF1A, KIRREL3, KIT, KLF10, KLF15, KLF7, KLHL22, KLHL4, KNDC1, KREMEN1, KREMEN2, KRT18, KRT8, KRT80, KRT81, KRTAP19-1, LAD1, LAMA1, LAMA3, LAMB2, LAMB3, LAMC1, LAMC2, LAMC3, LAPTM5, LARGE1, LASP1, LAYN, LCP2, LDB2, LDLRAD3, LDLRAD4, LEF1, LGALS3, LGI3, LINGO1, LIPA, LMBRD1, LMO7, LMTK1, LONRF1, LONRF3, LOX, LOXL1, LOXL2, LOXL4, LPAR1, LPCAT1, LPL, LRGUK, LRP2, LRRC15, LRRC17, LRRC4, LRRC4B, LTBP1, LTBP2, LY6K, LYPD6B, LYSET, LYST, LZTS1, MAD2L1BP, MAF, MAGEA10, MAGEA11, MAGEA4, MAGEB2, MAGEC2, MAP3K1, MAP3K14, MAP4K4, MAP6D1, MAPK4, MAPT, MARCKSL1, MAST1, MBP, MCF2L, MCFD2, MCOLN1, MECOM, MED15, MEGF9, MELTF, MEOX2, MERTK, MFAP3L, MFGE8, MFSD12, MGAT4A, MGST1, MICAL1, MID2, MIMS2, MINPP1, MITF, MKX, MLANA, MLIP, MMP19, MMP2, MMP8, MMS19, MOAP1, MOB1B, MOB3B, MPC1, MPP4, MPP7, MPPED2, MPZ, MREG, MSI1, MSI2, MT1A, MT1E, MT2A, MUC13, MX1, MX2, MXI1, MXRA5, MYC, MYCT1, MYH10, MYH14, MYH9, MYL6, MYL9, MYLIP, MYLK, MYO10, MYO16, MYO1D, MYO5A, MYOM2, MYPN, NAGA, NALF1, NALF2, NANOS1, NAT16, NCEH1, NDN, NDUFAF4, NECAB3, NEDD9, NET1, NETO1, NEXN, NFE2L3, NFKBIA, NGEF, NHLRC3, NHS, NHSL1, NID2, NKAIN1, NKAIN4, NKX2-5, NLRP3, NME7, NMI, NMNAT2, NMRK2, NNMT, NOTCH2, NPAS1, NPM3, NPTX1, NR2F1, NR2F2, NR3C1, NR4A1, NR4A3, NRG1, NRG3, NRP1, NSG1, NTN4, NTNG1, NTSR1, NUAK2, NUP210, NXN, NXT2, OAS2, OASL, OAT, OCA2, ODF2, OGDHL, OLFM2, OPLAH, OSBPL1A, OSMR, OSTM1, OXSR1, OXTR, PACSIN2, PAEP, PAG1, PAPPA, PAPPA2, PARD6G, PARM1, PARP3, PAX3, PBX1, PCDH10, PCDHB3, PCDHGA11, PCDHGA7, PCDHGB4, PCMT1, PCOLCE, PCSK9, PDCD1LG2, PDE10A, PDE1C, PDE3B, PDGFB, PDGFC, PDGFD, PDGFRB, PDK4, PDLIM5, PDLIM7, PDZD2, PDZRN3, PEBP1, PELI2, PEX5L, PFKFB2, PGBD5, PHACTR1, PIK3AP1, PIK3C2B, PINK1, PIP4K2A, PIP5K1B, PIP5KL1, PIR, PITX1, PKLR, PKNOX2, PKP2, PLA1A, PLA2G6, PLAGL1, PLAU, PLAUR, PLCB3, PLCL1, PLD1, PLEKHB1, PLEKHG1, PLEKHG3, PLEKHH1, PLIN3, PLK2, PLOD2, PLP1, PLXNC1, PMAIP1, PMEL, PML, PMP2, PNLIPRP3, PNPLA2, PODXL, PODXL2, POLR3G, POPDC3, POSTN, POU2F2, POU3F1, POU3F2, POU3F3, PPA1, PPARG, PPARGC1A, PPARGC1B, PPFIBP2, PPM1H, PPP1R13L, PPP1R14C, PPP1R3D, PPP2R5A, PPP4R1, PRDM1, PRDM7, PRDM8, PRKCB, PRKCH, PRKCZ, PRKD3, PRMT7, PRODH, PROS1, PRR5, PRSS33, PRTFDC1, PRUNE2, PSAP, PSEN2, PSG5, PSME1, PTCD3, PTEN, PTGFR, PTPRN, PTPRZ1, PTX3, PVR, PXDN, QDPR, QPCT, QSOX1, R3HCC1L, RAB11FIP4, RAB17, RAB23, RAB27A, RAB27B, RAB32, RAB33A, RAB38, RAB3A, RAB3B, RAB3C, RAB6B, RAP1GAP, RAPH1, RARRES1, RASA1, RASA3, RASEF, RASGEF1A, RASGRF2, RASIP1, RASSF2, RASSF3, RBCK1, REEP6, RELB, RELN, RENBP, RGS1, RGS10, RGS20, RGS4, RHBDD3, RHOQ, RHPN1, RIGI, RIMS4, RIN1, RLBP1, RND3, RNF125, RNF144B, ROBO2, ROPN1, ROPN1B, RPLP1, RPS12, RPS4Y1, RPS6KA2, RRAD, RRAGD, RRAS, RRAS2, RSAD1, RSAD2, RTN1, RTN4, RTN4R, RUNX2, RXRG, RYR2, S100A16, S100A4, S100B, S1PR1, S1PR3, SAMD12, SAMD5, SAMD9, SAMD9L, SASH1, SBK1, SCAMP5, SCARA3, SCARB1, SCD, SCG2, SCG5, SCIN, SCML4, SCN2A, SCN9A, SCUBE2, SDC3, SDC4, SDCBP, SEC11C, SEC24D, SECTM1, SEMA4B, SEMA6A, SEMA6D, SERINC5, SERPINB2, SERPINB7, SERPINE1, SESN3, SETDB2, SFTPC, SFXN4, SGCA, SGCD, SGK1, SGSM3, SH2D4A, SH3RF1, SH3RF2, SH3TC1, SHC2, SHC3, SHC4, SHE, SHISA5, SIAH2, SIPA1L3, SIRPA, SKIL, SLAIN1, SLC10A3, SLC12A7, SLC14A1, SLC15A3, SLC16A1, SLC16A10, SLC16A2, SLC16A6, SLC16A9, SLC17A9, SLC18B1, SLC19A2, SLC1A4, SLC22A23, SLC23A2, SLC24A4, SLC24A5, SLC25A16, SLC25A23, SLC27A3, SLC2A11, SLC35F1, SLC38A2, SLC38A8, SLC39A11, SLC45A2, SLC5A4, SLC6A8, SLC7A4, SLC7A8, SLFN11, SLIT2, SMAD3, SMOC1, SMPD2, SMPDL3A, SMURF2, SNED1, SNX30, SOCS5, SOD3, SORBS1, SORCS1, SORL1, SORT1, SOX10, SOX13, SOX5, SOX6, SOX8, SOX9, SP100, SPANXC, SPANXD, SPATA18, SPATS2L, SPDL1, SPEG, SPIN1, SPNS1, SPOCD1, SPOCK1, SPRED3, SPTBN2, SREBF2, SRF, SRGN, SRPX2, SS18L1, SSC5D, SSH2, SSTR1, ST3GAL4, ST3GAL5, ST3GAL6, ST6GAL1, ST6GALNAC1, ST6GALNAC2, ST6GALNAC4, ST8SIA5, ST8SIA6, STAC, STAT5A, STC1, STC2, STEAP2, STK33, STOX2, STX1A, STX3, STX7, STXBP1, STXBP6, SULF1, SUSD1, SYBU, SYDE1, SYT1, SYT3, TAB3, TAGLN, TANC1, TANGO2, TAP1, TBC1D14, TBC1D16, TBX3, TC2N, TCEAL3, TCF4, TCFL5, TCP11L2, TCTN3, TDRD3, TDRD9, TEKTIP1, TENM1, TENM2, TESK2, TEX15, TFAP2A, TFCP2L1, TFE3, TFPI, TFPI2, TGFB2, TGFBR2, TGM2, THBD, THBS1, THEM6, THNSL1, THSD4, TIFA, TINCR, TKTL1, TLE1, TLE4, TMC6, TMCC2, TMEM119, TMEM158, TMEM170B, TMEM200A, TMEM200B, TMEM229B, TMEM255A, TMEM33, TMEM64, TMEM98, TMPRSS13, TMPRSS5, TMSB10, TMTC2, TNFAIP2, TNFRSF10A, TNFRSF11B, TNFRSF14, TNFRSF19, TNFRSF9, TNFSF18, TNIP1, TOM1, TOR1B, TOR4A, TOX2, TP53, TPCN2, TPD52, TPM1, TPM2, TPM4, TPPP, TRABD2A, TRAF4, TRAK2, TRAM2, TRAPPC6A, TRHDE, TRIB1, TRIB2, TRIM2, TRIM21, TRIM22, TRIM51, TRIM58, TRIM59, TRIM63, TRIML2, TRPC4, TRPM1, TRPM8, TRUB1, TSLP, TSPAN10, TSPAN3, TSPAN33, TSPAN7, TSPYL5, TTC39A, TTL, TTLL1, TTYH2, TUBB4A, TULP4, TXN2, TYR, TYRO3, TYRP1, TYSND1, UAP1, UBE2E3, UBL3, UCHL1, USP54, USP6NL, USP9Y, UTY, VASN, VASP, VAT1, VCAM1, VCAN, VEGFA, VEGFC, VGF, VGLL3, VIPR1, VIT, WDFY1, WDR11, WDR91, WIPF3, WIPI1, WNK2, WNT5A, WNT5B, WNT7B, XAF1, ZBTB10, ZC3H12A, ZDHHC11B, ZFY, ZFYVE16, ZFYVE27, ZNF138, ZNF185, ZNF385D, ZNF415, ZNF536, ZNF704, ZNF706, ZNF74, ZNF804A, ZNF865
